Paper: PMC5382380
Gene lists read by software from the paper's tables and supplementary files (Rummagene). Names were converted to human gene symbols, whatever the organism studied; row order is not kept.

Column: 13148_2017_336_MOESM7_ESM.xlsx-Blad1-Unnamed_5
Caption: considered in the workflow of statistical analysis. Allowing effect modification by PON1 Q192R genotype, **7**  Sig-DMPs overlapping with DMRs (model without interaction). For each DMP P values are given for the PON1 effect (P.Value.PON1) and exposure effect (P.Value.EXP). The mean beta values in each exposure group are listed. (XLSX 16 kb)
Genes (23): PTCHD4 PTPN9 FREM3 UNC5C SNTG2 ARL6IP1 COL9A2 RPH3AL GPR39 SACK1H RTP5 FBXL18 RPS16 TTC33 ZC3H18 LHX4 TMEM243 FZD10 RALGPS1 GREM2 KLHL33 TECPR2 CPNE9

Column: 13148_2017_336_MOESM10_ESM.xlsx-Blad1-Additional_file_10_Enrichment_of_TFBS_for_DMPs_significant_in_the_interaction_model
Caption: enrichment was found for the sig-DMPs found in the model without interaction (Additional file **10**)  Enrichment of TFBS for DMPs significant in the interaction model. P value from the Fisher’s exact test were adjusted using the Bonferroni correction. (XLSX 10 kb)
Genes (39): TBL1XR1 TF PML ZBTB7A MAX ELF1 RELA MXI1 KDM5B EGR1 EP300 SP1 HDAC1 TBP CHD1 ATF2 YY1 MTA3 POLR2A MAZ CHD2 E2F4 HMGN3 TAF1 RBBP5 UBTF SIN3A REST TAF7 PAX5 E2F1 PHF8 E2F6 TCF3 CCNT2 NFIC EZH2 SAP30 MYC

Column: 13148_2017_336_MOESM1_ESM.xlsx-Blad1-Additional_file_1_Primer_sequences
Caption: The blood spin protocol was applied according to manufacturer’s instructions. Samples were eluted in **1**  Primer sequences. (XLSX 10 kb)
Genes (5): SALL3 PPARG GPR39 OPCML LEP

Column: 13148_2017_336_MOESM6_ESM.xlsx-Blad1-Unnamed_5
Caption: considered in the workflow of statistical analysis. Allowing effect modification by PON1 Q192R genotype, 7**6**  Sig-DMPs overlapping with DMRs (interaction model). For each DMP P values are given for the interaction between pesticide exposure and PON1 genotype (P.Value.int_EXP:PON1), and for the exposure effect PON1 R-allele carrier group (P.Value.EXP_when PON1 QR/RR). The mean beta values in each exposure group are listed. (XLSX 82 kb)
Genes (207): HS6ST1 TEX9 SRP68 TRERF1 EPHA6 NAALADL2 GRK2 UBXN2A SEMA5B INTS8 WNT7B RPS13 OR52N5 ATG4D ZNF57 IFT140 NRIP3 RFLNA RHCG MFHAS1 KLHL24 TGM3 AARS2 MICAL2 UBE3C FABP4 EVA1C FBXO33 VAMP5 PRR7 ARRDC4 ERN1 CFTR KCNN1 MEGF6 NAP1L4 ELAVL2 SNX4 PTP4A1 NOS1 IRF2BP1 DECR1 TCF25 ISM1 CAMTA1 NAT16 PRKCH SPEG TRIO TMEM62 ADIPOR2 CLDN7 MAPK8IP1 MSL1 WNT9B C6orf62 RAET1G GNAI3 GEMIN6 CRACR2B ATP8B3 LTBP1 TEAD3 H1-1 TIMM50 HDDC2 RAD21 CPNE3 PCNT MTPAP SP5 MTNR1B GULP1 ASB5 DGKI NXPH1 NEK8 LAMB1 TENT4A NOP53 ATOH1 CDK5R1 ELFN2 TTC9C ADGRB2 SNX30 TRIM31 STOML2 SFMBT2 CORO1A KXD1 METTL16 NMRK2 TMTC2 SLC6A4 HTR1B CDH10 NUP210 CEMIP HLA-DPB1 NISCH LCE1F AKAP12 ELOVL2 SORCS2 PRSS36 PCSK2 TXNDC11 ACSS3 RPS10 DBX2 ADCY2 RSRC1 XRCC2 MB KCNJ2 TIMELESS PPM1H BTNL9 LMAN1 PPIG RIN3 FBXL17 FGF3 LMX1B TBPL2 RSPO3 SAMD4B ALPI PRKCG MAP1S FOXL1 UBE2G1 CNTNAP5 DYNC2I1 VAC14 UQCRC2 SLAIN1 PTDSS2 INTS1 ZNF443 PCNX1 PCDHB11 GAPDH KLF13 SGIP1 JUND SACS TET1 GUCY1B1 FGF14 ESCO1 NLRP11 GP5 TFAP2C RIPK2 TBC1D16 BTBD17 COL16A1 OTUD3 COPG1 NKX2-4 NR2F1 IGF1R SH2D3A ZMYND10 TMEM18 SACK1H DENND4B ZNF101 SLC15A1 KLHL20 E2F3 IRS1 RTBDN TSNARE1 SETD1A NICN1 S1PR2 DOC2A CAMSAP1 ASB18 CEP70 SCHIP1 STRIP1 STAT2 RPS16 R3HCC1L CCL8 ZNF282 TEX30 APPL1 PABPC1L NOL11 FAM86B2 ZNF764 OPCML RPS19 GDPD5 SNX27 BLTP2 GALNT9 REL NGFR GNPTG CTU1 CNTNAP1

Column: 13148_2017_336_MOESM11_ESM.xlsx-Blad1-Unnamed_25
Caption: association of interest, the full list of potential mediators is provided in Additional file **11**  Mediation analysis. Outcome statistics and gene disease associations of (partial) mediators between pesticide exposure and body fat measures in PON1 R-allele carriers. (XLSX 47 kb)
Genes (48): GLT6D1 TTC9C TRIOBP FABP4 MTNR1B INTU ATAD3A UQCRC2 NAA16 MTPAP WDR4 TAP2 NOVA1 ERBB3 CAPN3 RUFY1 TBC1D16 CDK5R1 C6orf62 ISM1 SPATS1 HROB CLDN7 TFAP2C CREB5 FKBP6 SMIM30 LMX1B RIN3 OTUD3 FAM13B RPS10 INTS8 RFC4 GUCY1B1 HDDC2 SLC6A4 GRIN2A ADCY2 SLC66A2 TET1 ABCG4 LRP8 GP5 RB1CC1 ZMAT3 DOC2A MRAP
